Gene lists read by software from the paper's tables and supplementary files (Rummagene). Names were converted to human gene symbols, whatever the organism studied; row order is not kept.

Genes (13): ANXA2, APC, BCL9, CCND1, CDH1, DLC1, IL2, IL6, LSAMP, MCL1, PTEN, PTPN22, PTPN6
Column: BJU-136-280.nxml-Table_2-Chromosome_number

Genes (6): BCL2, BRCA1, MYC, PTPN11, TENT5C, TP53
Column: BJU-136-280.nxml-Table_2-Genes_located_in_locus

Paper: PMC12256743
